Paper: PMC7771076
Gene lists read by software from the paper's tables and supplementary files (Rummagene). Names were converted to human gene symbols, whatever the organism studied; row order is not kept.

Column: 12920_2020_836_MOESM4_ESM.xlsx-Events-Unnamed_1; 12920_2020_836_MOESM6_ESM.xlsx-Survival_Analysis-Unnamed_1; 12920_2020_836_MOESM5_ESM.xlsx-Sheet1-Unnamed_1
Caption: A3SS, A5SS, and MXE are summarized in Table 2 and detailed in Additional file **4**  Additional file 4: Table S3. Significant AS events differentially expressed between the normal and high AFP groups
Genes (118): ABCC6, ABHD17A, ACADVL, AFMID, ANKRD10, AP1G2, ARL6IP4, ATP5MK, BAG6, BANF1, BCAT2, BCLAF1, BMP1, CA11, CARD19, CD44, CDK10, CDK5RAP2, CDK5RAP3, CENPX, CHRD, CHTF8, CIMAP1B, CNDP2, COA1, COASY, CRAT, DEF8, DHRS12, DNAJC19, DNAJC5, ECHDC2, ERBB2, FAM20A, FGFR1OP2, FN1, GSDMB, GUSB, HAAO, HEXIM2, HM13, HPS1, INO80E, ISOC2, ITGB1BP1, KHK, KIF22, KIZ, LDHB, LIME1, LTBP3, LYRM1, METTL26, MFF, MPND, MRPL55, MTCH1, MTMR14, MYL6, NASP, NME4, NOP56, NPR2, NT5C, OAZ3, OGG1, PDGFA, PHC2, PKIG, PLCG1, PLEC, PQBP1, PRKAB1, PSMB9, PTGR1, PTPMT1, RABGAP1L, RBIS, RBM4, RESF1, RHOC, RPP21, RPS24, SAMD4A, SCARB1, SCRIB, SDHA, SH3TC1, SLC25A37, SLC26A6, SLC37A4, SLC68A1, SNRNP70, SNRPA1, SRA1, STARD4, TAFAZZIN, TANK, TEDC1, TIMCC, TMEM116, TMEM177, TMEM91, TPD52L2, TPM1, TRAPPC6A, TRIP10, TTLL3, UBAP2L, UGP2, UGT1A4, VAMP1, WBP1, ZDHHC16, ZFYVE19, ZGPAT, ZNF655, ZSWIM7

Column: 12920_2020_836_MOESM4_ESM.xlsx-Events-Unnamed_2; 12920_2020_836_MOESM6_ESM.xlsx-Survival_Analysis-Unnamed_2; 12920_2020_836_MOESM5_ESM.xlsx-Sheet1-Unnamed_2
Caption: A3SS, A5SS, and MXE are summarized in Table 2 and detailed in Additional file **4**  Additional file 4: Table S3. Significant AS events differentially expressed between the normal and high AFP groups
Genes (116): ABCC6, ABHD17A, ACADVL, AFMID, ANKRD10, AP1G2, ARL6IP4, ATP5MK, BAG6, BANF1, BCAT2, BCLAF1, BMP1, CA11, CARD19, CD44, CDK10, CDK5RAP2, CDK5RAP3, CHRD, CHTF8, CIMAP1B, CNDP2, COA1, COASY, CRAT, DEF8, DHRS12, DNAJC19, DNAJC5, ECHDC2, ERBB2, FAM20A, FGFR1OP2, FN1, GSDMB, GUSB, HAAO, HEXIM2, HM13, HPS1, INO80E, ISOC2, ITGB1BP1, KHK, KIF22, KIZ, LDHB, LIME1, LTBP3, LYRM1, METTL26, MFF, MPND, MRPL55, MTCH1, MTMR14, MYL6, NASP, NME4, NOP56, NPR2, NT5C, OAZ3, OGG1, PDGFA, PHC2, PKIG, PLCG1, PLEC, PQBP1, PRKAB1, PSMB9, PTGR1, PTPMT1, RABGAP1L, RBIS, RBM4, RESF1, RHOC, RPP21, RPS24, SAMD4A, SCARB1, SCRIB, SDHA, SH3TC1, SLC25A37, SLC26A6, SLC37A4, SLC68A1, SNRNP70, SNRPA1, SRA1, STARD4, TANK, TEDC1, TIMCC, TMEM116, TMEM177, TMEM91, TPD52L2, TPM1, TRAPPC6A, TRIP10, TTLL3, UBAP2L, UGP2, UGT1A4, VAMP1, WBP1, ZDHHC16, ZFYVE19, ZGPAT, ZNF655, ZSWIM7

Column: 12920_2020_836_MOESM3_ESM.xlsx-difexp_genes_byafp_sig-Table_S2_Differential_gene_expression_between_the_normal_and_high_AFP_groups
Caption: expected, AFP gene expression was positively correlated with AFP serum protein level (r = 0.7**3**)  Additional file 3: Table S2. Differential gene expression between the normal and high AFP groups
Genes (692): AADAT, AASS, ABCA8, ABCB1, ABCB11, ABCB4, ABCC9, ABCG2, ABHD1, ACADL, ACE2, ACKR2, ACP4, ACSL4, ACSM2A, ACSM5, ACSS3, ACY3, ADAMTS16, ADCY8, ADGRD1, ADH1B, ADH1C, ADH4, ADM2, ADRA1A, ADRB2, AFP, AKR7A3, ALDH1L1, ALDH3A1, ALPL, AMN, ANKRD29, ANKRD35, ANKRD37, ANKS6, ANXA10, ANXA13, AOX1, APOC4, APOF, AQP10, AQP4, AQP6, AQP9, AR, ARHGAP40, ARHGEF38, ARID3A, ARPP21, ART5, ASB4, ASCL1, ASPDH, ASXL3, ATP6V0D2, ATRNL1, AURKB, AVPR1A, AXIN2, B3GAT1, B3GNT3, B4GALNT2, B4GALNT4, BAAT, BBOX1, BCAS1, BCL2L14, BCO2, BEX1, BEX2, BFSP2, BICDL2, BIRC5, BLM, BMF, BMP7, BPIFB2, BRSK2, BSND, C1QL4, C1QTNF3, C1orf116, C3orf85, C4BPA, C6, C8A, CA12, CA4, CACNG4, CADPS, CAMKV, CAPN13, CASKIN1, CBLN4, CCDC177, CCDC196, CCL19, CCL20, CCNB2, CCNP, CCR6, CD300LG, CD55, CDC14B, CDC20, CDC25C, CDCA2, CDCA7, CDH16, CDH22, CDHR2, CDKN3, CENPA, CENPM, CENPW, CEP55, CERS1, CES2, CES4A, CES5A, CFAP263, CFAP57, CFAP99, CFHR3, CFHR4, CFHR5, CHP2, CHST9, CIB2, CKMT1A, CKMT1B, CLDN2, CLEC2L, CLGN, CLIC3, CLTRN, CNDP1, CNTFR, CNTNAP3, COCH, COL22A1, COL2A1, COL9A2, CPED1, CPS1, CTH, CTNNA2, CTNND2, CTSV, CUX2, CXCL17, CXCL2, CXorf66, CYP11A1, CYP19A1, CYP1A1, CYP1A2, CYP2A6, CYP2C8, CYP2C9, CYP2E1, CYP3A4, CYP3A7, CYP4F11, CYP4F2, CYP4F22, CYP7B1, CYP8B1, DCXR, DEFB132, DEPDC1B, DHDH, DIRAS1, DIRAS3, DKK1, DLGAP5, DLK1, DLK2, DLX4, DLX6, DMBT1, DMBX1, DMKN, DMRTA1, DNAH3, DPEP1, DPYSL4, DQX1, DRD1, DSCAML1, DSG1, DTX1, DUSP15, DUSP26, DUSP9, DYDC2, ECM2, EFCAB12, EGLN3, ELOVL7, EMID1, ENPEP, ENPP3, EPCAM, EPHB3, EPO, EPS8L1, ERFL, ERICH5, ESR1, ESRP1, ESRRG, ESYT3, ETNPPL, ETV4, EVA1C, EVC, EVC2, EVPL, EXPH5, FABP6, FAM186B, FAM241B, FBLL1, FBLN1, FBN3, FBXW10, FCAMR, FCRLA, FER1L5, FER1L6, FGFR2, FHL5, FHOD3, FIGNL2, FKBP10, FMO1, FMO3, FNDC5, FOLR1, FOXJ1, FOXM1, FOXO6, FOXQ1, FRAS1, FRRS1L, FXYD2, FXYD3, GABARAPL1, GAL3ST1, GAREM2, GBA3, GBP7, GDF1, GDNF, GFRA1, GFRA3, GGT1, GJA10, GJB6, GLDN, GLI1, GLP1R, GLYAT, GLYATL1, GMNC, GNAO1, GNAZ, GNG4, GOLGA6A, GOLGA6B, GP2, GPC3, GPC5, GPD1, GPR35, GPT, GPT2, GPX7, GREM2, GRIA3, GRIK4, GRM4, GRPR, GTSE1, GTSF1, GUCY2D, GYS2, H2AC25, HAL, HAPLN4, HAVCR1, HEPACAM, HEPN1, HJURP, HKDC1, HMGA2, HMGN5, HORMAD2, HOXA10, HOXC10, HOXC6, HOXC9, HOXD1, HP, HPD, HPR, HS6ST2, HSD11B1, IDO2, IGDCC3, IGDCC4, IGF2, IGF2BP1, IGF2BP2, IGF2BP3, IGFBP1, IGFBPL1, IGSF1, IGSF23, IL17D, IL1RAPL2, IL20RA, ILDR1, INAVA, INS-IGF2, INSYN1, ISL2, ISX, KCNB1, KCND3, KCNE5, KCNF1, KCNH2, KCNH3, KCNJ8, KCNK1, KCNK9, KCTD17, KIAA2012, KIF15, KIF18B, KIF1A, KIF20A, KIF2C, KIF5A, KIF6, KIFC1, KISS1R, KLC3, KLHDC8A, KREMEN2, KRT19, KRT6C, KRT85, LAMA3, LARGE2, LDHD, LEFTY1, LEPR, LGALS2, LGALS3BP, LGI3, LHX3, LIN28B, LINGO1, LMX1B, LOC124903372, LOXL4, LRCOL1, LRFN1, LRRC1, LRRTM4, LUZP2, LYPD6B, MACROH2A2, MAGED4, MAGED4B, MAL2, MAP3K15, MAP7D2, MAPK13, MASP2, MCCD1, MCOLN3, MDK, MELTF, MEP1A, MEP1B, MFAP2, MFAP3L, MFSD2A, MIOX, MISP, MIXL1, MKRN2OS, MKX, MME, MMEL1, MMP11, MMP17, MMP24, MNX1, MOGAT1, MOGAT2, MPP2, MROH2A, MSI1, MT1A, MT1X, MTFR2, MTHFD1, MTTP, MUSTN1, MYBL2, MYH13, MYH4, MYO16, MYO1A, MYRIP, NAALADL1, NALF2, NAT2, NEURL3, NKD1, NKX3-2, NNMT, NOL4, NOTUM, NPR3, NPTX2, NPW, NR0B1, NR1I2, NREP, NRG1, NRG3, NRSN2, NSUN7, NUF2, NUGGC, NXPH4, OCA2, OCIAD2, ODAM, OGDHL, OTC, OTOP3, OVOL1, P2RX5, PACSIN1, PAFAH1B3, PAGE1, PAGE4, PAPLN, PAPPA2, PAQR5, PCK1, PCLO, PCSK1N, PDCD1, PDE9A, PDIA2, PDK4, PDX1, PDZK1IP1, PEG10, PEG3, PGAM2, PI3, PIF1, PIMREG, PITX1, PKDCC, PKIB, PKP3, PLEKHB1, PLK1, PLPP2, PNCK, PNMA3, PNMA8A, PODXL2, POF1B, POU2AF1, POU2AF3, PPARGC1A, PPP1R9A, PPP2R2B, PPP2R2C, PRAME, PRAMEF10, PRAMEF33, PRAMEF7, PRR15L, PRR19, PRR36, PRSS16, PSAPL1, PTCHD4, PTGDR2, PTGDS, PTTG1, RAB34, RAB3B, RANBP3L, RASAL1, RBP2, RCOR2, RDH12, RDH16, REEP2, REG1A, REG3A, REN, RETREG1, RFPL4AL1, RGSL1, RHOF, RHOXF2, RIBC2, RIPPLY1, RIPPLY3, RND2, RNFT2, RSPO2, RTKN2, RTL4, RTP3, RUNDC3A, RUNDC3B, S100A14, S100P, SAA1, SAA2, SAA2-SAA4, SALL2, SALL4, SAPCD2, SCGN, SCUBE1, SEC14L2, SEC14L3, SELE, SEMA3E, SEPTIN4, SERTM2, SEZ6, SGSM1, SH3BP1, SH3GL3, SHISAL2A, SIX2, SKA3, SLC10A1, SLC12A1, SLC13A2, SLC13A3, SLC13A5, SLC15A1, SLC16A9, SLC1A1, SLC1A2, SLC1A7, SLC22A11, SLC22A12, SLC22A15, SLC22A17, SLC22A31, SLC27A5, SLC28A1, SLC29A4, SLC39A4, SLC45A4, SLC46A3, SLC4A11, SLC4A4, SLC51B, SLC5A12, SLC6A11, SLC6A19, SLC6A2, SLC7A10, SLCO4C1, SMC1B, SMIM24, SMIM31, SMIM32, SMPDL3B, SNTG1, SOAT2, SOBP, SORCS1, SPATC1L, SPHK1, SPIB, SPINT1, SPTSSB, SRSF12, SSTR1, SSTR2, SSTR5, ST3GAL6, SULT1B1, SULT1C2, SULT1C4, SULT4A1, SUSD4, SV2A, SYN3, SYT1, SYT8, SYT9, SYTL5, TAC3, TAT, TENM2, TERB2, TET1, THRSP, TICRR, TMED3, TMEM100, TMEM145, TMEM232, TMEM252, TMEM266, TMEM47, TMEM61, TMEM72, TNNC1, TNNT1, TPRG1, TRABD2A, TRIM17, TRIM31, TRIM50, TRIM71, TRNP1, TROAP, TRPC5, TSLP, TTC36, TTC9, TTK, TTPA, TTYH1, TYRO3, UBE2C, UBE2QL1, UBXN10, UGT1A4, UGT1A8, UGT2B10, UGT2B15, UGT2B7, UNC93A, UPK1A, UPK3A, VANGL2, VEGFB, VIL1, VNN2, VSIG1, WNK2, WNK4, WSCD1, ZBED2, ZIC2, ZIC5, ZIM2, ZMAT1, ZMYND12, ZNF239, ZNF296, ZNF385B, ZNF391, ZNF492, ZNF66, ZNF681, ZNF695, ZNF711, ZNF714, ZNF727, ZNF813, ZNF83, ZNF85, ZNF90, ZNF93, ZPLD1
